Paper: PMC6901111
Gene lists read by software from the paper's tables and supplementary files (Rummagene). Names were converted to human gene symbols, whatever the organism studied; row order is not kept.

Column: v1.xml-Table_1-Neighboring_Genes
Genes (18): ANGPT1, ANKH, BICC1, CADM2, DGKG, ENO4, ETS1, EXOC2, EXOC4, FMNL2, HMGA2, IKZF2, LMX1B, LOXL1, MECOM, MEIS2, PDE7B, THSD7A
